Gene lists read by software from the paper's tables and supplementary files (Rummagene). Names were converted to human gene symbols, whatever the organism studied; row order is not kept.

Genes (6): KMT2A, KMT2B, KMT2C, KMT2D, SETD1A, SETD1B
Column: 41419_2024_6510_MOESM1_ESM.pdf-2-HMTs

Genes (19): CASP1, CHD7, CHD8, CTCF, MRE11, MYC, NANOG, OTX2, POLR2A, POU5F1, SMAD1, SMAD4, SNAI2, SOX2, SRF, STAT1, STAT3, TAL1, UBTF
Column: 41419_2024_6510_MOESM1_ESM.pdf-6-gene

Paper: PMC10876950
